Paper: PMC10005736
Gene lists read by software from the paper's tables and supplementary files (Rummagene). Names were converted to human gene symbols, whatever the organism studied; row order is not kept.

Column: nutrients-15-01166.nxml--Symbol
Caption: similarity of the human and bovine OPN groups increases to 75% (Table 2 and **Table 3**)  Twenty most downregulated differentially expressed genes (by Fold change)(p-adjust <0.01 LCF > |1|). Human milk OPN (hOPN) and bovine milk OPN (bOPN)BMP2HSPB8IPO9AP5B1PCF11MAPKBP1PPP1R15ARASA4DPDIDO1SMURF1SC5DPINK1-ASCYCSPCYOX1RTKN2CHD1MAFFSYNE2LDLRLINC01277
Genes (17): CHD1, DIDO1, HSPB8, PPP1R15A, MAFF, CYCS, RTKN2, IPO9, MAPKBP1, SYNE2, PCF11, SC5D, PCYOX1, LDLR, SMURF1, AP5B1, BMP2
